Paper: PMC10022054
Source: Rummagene, which extracts columns of genes from supplementary tables. Genes are given as human symbols even where the study used another organism, and not in the table's order.

Column: 12916_2023_2778_MOESM1_ESM.docx-5-Unnamed_0
Caption: Detailed descriptions of experimental procedures are available in the Additional file **1**  Additional file 1. Supplementary data
Genes (17): RNF144B, FRMD4B, AP1G1, MAP3K2, STK17B, RNF146, CACUL1, RIT1, PCYT1A, ETF1, SERINC3, ATP6AP1, SLC16A3, GABBR1, USP3, CHST11, PSEN1
